Paper: PMC3921673
Gene lists read by software from the paper's tables and supplementary files (Rummagene). Names were converted to human gene symbols, whatever the organism studied; row order is not kept.

Column: pcan201357a.nxml--Unnamed_0
Caption: of the genes tested in the different subsets and complete set is shown in **Table 2**  Number of patients' samples for gene expression profilingFeatureTotalCTGFFBP1EGR1CYR61WNT5BLRP4CDH1BASP1PTNCOL12A1VGLL3METTL7AF3GREM1ERBB3LRNN1THBS1IGFBP3WNT11c-MAF-ac-MAF-bAZGP1AMACRMUC1EZH2The ESCGP signatureb
Genes (22): AZGP1, MUC1, THBS1, BASP1, WNT5B, COL12A1, CCN1, ERBB3, GREM1, CDH1, F3, PTN, VGLL3, EZH2, AMACR, FBP1, IGFBP3, EGR1, TMT1A, CCN2, WNT11, LRP4
